Paper: PMC8139961
Source: Rummagene, which extracts columns of genes from supplementary tables. Genes are given as human symbols even where the study used another organism, and not in the table's order.

Column: 41537_2021_159_MOESM3_ESM.xlsx-Dataset_2-Unnamed_17
Caption: Supplementary Data 2
Genes (615): AASS ABCB1 ACAD10 ACAD8 ACBD3 ACHE ACO2 ACTR5 ACTR8 ADAM10 ADAMTS7 ADAMTS9 ADGRG3 ADO ADRA1A ADSL ADSS2 AGAP2 AGBL2 AGFG1 AIFM3 ALAS1 ALDH1A2 ALDH1L1 ALDOA ALG14 ALPK3 AMD1 AMN ANPEP AOX1 AP1S1 AP3B2 APLP2 APOBEC3H APOF APOLD1 ARFGAP2 ARFRP1 ARHGAP1 ARID1A ARL3 ARMC2 ARMH3 AS3MT ASAH1 ASB5 ASPN ATF4 ATG16L1 ATP13A1 ATP2A2 ATP5MC3 ATP5MK ATP5PB B3GALNT1 B4GALT2 BAG5 BAIAP2 BAP1 BAZ1A BCAS2 BCL11B BNC1 BOLL BORCS7 BTBD1 BUB1B C11orf71 C18orf54 C1orf162 C2orf69 C9orf72 CA6 CAAP1 CACNA1C CACNB2 CADPS2 CALHM2 CAPS CARD19 CARM1 CASP10 CASP8 CATSPERE CBFA2T3 CBR1 CBR3 CBX2 CCDC25 CCNB2 CCNT2 CCT4 CD164 CDC20 CDC25C CDC37L1 CDCA7 CDH15 CDH26 CDK19 CENPM CFAP36 CFLAR CGNL1 CHEK1 CHI3L2 CHIA CHMP6 CHRM3 CHRNA3 CHRNA5 CHST14 CIART CIMAP3 CLHC1 CLIP1 CLK1 CLN8 CLU CNN1 CNOT1 CNPY4 CNR1 CNTN4 COA8 COL17A1 COXFA4L2 CPEB1 CPNE7 CRABP1 CRBN CREB3L1 CREBL2 CROT CRTAM CRTC3 CSGALNACT1 CSTPP1 CTNND1 CTSZ CUX1 CXXC4 CYB5R3 CYB5R4 CYBA CYBRD1 CYP27B1 CYP2D6 DACT1 DBF4 DCAF4 DCAF4L2 DCP1A DCP1B DDX17 DDX20 DENND2D DGKZ DIABLO DIDO1 DISP2 DLC1 DLG1 DLGAP2 DNAJA4 DNAJB7 DNM2 DNMT3A DOP1A DPF3 DPH1 DPP9 DPYD DRAM2 DRC1 DRC4 DRD2 DSTYK EBAG9 ECM1 ECM2 EGR1 EGR2 EI24 EIF5 ELAVL3 ELOVL1 ELOVL3 ELP3 EMP1 ENPP7 ENSA ENTHD1 EP300 EPHX1 EPHX2 EPOR ERCC8 ERI1 ERRFI1 ESAM ETF1 EVL F2 FAM114A2 FAM217B FAM81A FAT2 FBXW4 FEZ1 FGF10 FGF20 FGL1 FKBP4 FOXM1 FPGT FSIP2 FUT3 FUT5 FXR1 GABPB2 GALNS GALNT10 GATAD2A GCOM1 GEMIN5 GIT2 GLIS3 GLRA1 GLT8D1 GMEB2 GNAS GOLT1A GPIHBP1 GPN3 GPR176 GPR20 GPR27 GPR3 GPR62 GPR75-ASB3 GRAP2 GRIA1 GSG1 HAND1 HCN1 HEBP1 HEPACAM HLCS HNRNPU HOMER2 HPD HSD11B1L HSPA9 HSPD1 HTR1E HVCN1 HYCC2 HYLS1 ICE2 IDH3A IDO2 IFNK IFRD1 IFT81 IGFBP2 IGFBP5 IL21R INA INF2 INSM1 IPO11 IPO13 IQCE ITGA6 ITIH4 ITPRIP IVD JAM3 JKAMP KALRN KCNB1 KCNG2 KCNJ13 KCNJ4 KCNQ5 KCTD18 KDELR3 KDM3B KIF20A KIF2A KIF5A KLC1 KLF1 KLHDC8A KLHL3 KMT2E LAT LBP LDLR LONP1 LRP1 LRRC19 LRRFIP2 LSMEM1 LY6E MAB21L3 MAN2A1 MAN2A2 MAN2B1 MANEA MAP3K20 MAPK8IP1 MATN1 MBD6 MCHR1 MDK ME1 MEPCE MFF MGAT5 MKNK2 MMP15 MNT MORF4L1 MPHOSPH9 MRPL22 MRPS21 MRTFA MSL2 MTCH2 MTIF2 MTMR9 MUC13 MUC20 MVD MYDGF MYO1A MYO1E MYOT MZB1 NAA20 NABP2 NAGA NCAM1 NCAN NCAPD3 NCBP2 NDRG4 NDUFA6 NEGR1 NEU2 NME5 NPM3 NPPC NR1H3 NRAS NRGN NRIP2 NSUN6 NT5C2 NUDC NXPE2 OCLN OGFOD2 OLA1 OR1G1 OR3A3 ORC5 OVCA2 PAN2 PANX3 PATE1 PCNX1 PDGFRL PDIK1L PDK1 PER3 PEX10 PEX5L PGAP1 PGM3 PHETA1 PID1 PIGP PIP5K1A PITPNM2 PKDREJ PLBD1 PLCL1 PLOD3 PNOC POLDIP3 POLR2M POLR3H POSTN PPARA PPARGC1A PPIL2 PPIL3 PPIL6 PPM1M PPP1CC PPP1R35 PPP1R3B PPP1R3D PPP1R8 PPP2R3A PPRC1 PPTC7 PRAME PRDM7 PRICKLE2 PRKCSH PROSER1 PRPF8 PRSS55 PSD PSEN2 PSMC3 PSMD4 PSME4 PTK2B PTPDC1 PTPRU PUS3 RAB3D RAB5B RAD17 RAD9B RAET1E RAP1A RAPSN RASA1 RASGRF1 RBX1 RELN REV3L RFT1 RFX3 RHOC RIMS1 RINT1 RNASEH2A RNF114 RNF168 RNF41 RORA RORB RPL13 RPL29 RPL3 RPS27A RPS6KA1 RRP7A RRP9 RTEL1 RTKN2 RTN4 RWDD2A SACK1F SACS SAFB SALL3 SATB2 SBNO1 SCARA3 SCFD1 SDF2L1 SEC63 SEMA3G SEMA6C SERPIND1 SERPINF1 SERPINF2 SESN1 SETD4 SFRP1 SH3GL3 SH3PXD2A SIKE1 SIL1 SIM2 SIPA1L1 SLC16A1 SLC22A15 SLC25A17 SLC25A46 SLC28A1 SLC2A1 SLC2A4RG SLC2A5 SLC35A1 SLC35G5 SLC37A2 SLC38A10 SLC43A3 SLC44A3 SLC68A1 SLC7A2 SLC8A3 SLC9B2 SMIM8 SNAP91 SNRNP35 SNX3 SNX7 SOX5 SOX7 SPATA2L SPATS2L SPC24 SPCS1 SPI1 SPOCK1 SPTBN1 SREBF2 SRP9 SRR SRRT ST13 STAT6 STAU1 STIMATE STMN3 STMN4 STN1 STT3A STX12 SUFU SULF1 SUN2 SV2B SYNGR1 SYPL1 SYT13 TAB1 TAF9 TBC1D2B TCF20 TCTN2 TDRD9 TEAD4 TEF TEX35 THEM6 TIMM10 TIPE1 TLCD3A TLR9 TMCC2 TMEM125 TMEM26 TMOD4 TMPRSS5 TMX2 TNFRSF13C TNFRSF19 TNKS TRAF3IP2 TRAK2 TRIM33 TRIM35 TRIM63 TRIP6 TSHB TSPAN16 TSPAN2 TSR1 TTC3 TTI1 UBE2E2 UBXN11 UNG USP34 UTS2 VEGFC VPS13C VPS18 VPS37B VRK2 WDR17 WDR7 WDR73 WDR81 WDR83 WDTC1 WIPF1 WNT16 WNT2B WNT8A XPO1 YIPF2 YWHAE ZBTB44 ZC3H10 ZDHHC5 ZFAND2A ZFP2 ZFYVE1 ZMAT4 ZNF169 ZNF280A ZNF395 ZNF627 ZNF664 ZNF678 ZNF682 ZNF696 ZNF768 ZNF804A ZNHIT1 ZSCAN2 ZW10
